Paper: PMC11219318
Gene lists read by software from the paper's tables and supplementary files (Rummagene). Names were converted to human gene symbols, whatever the organism studied; row order is not kept.

Column: main.nxml-Table_4-Unnamed_0
Genes (7): ACSL6 CHIC2 DAXX HIP1 MAP3K1 PTPN6 TFEB

Column: mmc1.xlsx-cox_results-Unnamed_0
Genes (95): AKAP9 ARHGAP35 ARHGAP5 ATP2B3 BCL9 BMP5 BRAF CCND2 CCND3 CDH11 CDH17 CDK12 CHIC2 COL2A1 CSF3R CTNND1 CUX1 DAXX DNMT3A EGFR EIF3E ELN EPAS1 ERG FANCC FEN1 FH FLNA FLT4 GPC3 GPHN HIP1 HMGA1 HOXA11 HOXA9 IGF2BP2 KAT7 KDR KEAP1 KIAA1549 KIT LCP1 LIFR LMNA LRIG3 LRP1B LYN MALT1 MAP2K1 MAP3K1 MAPK1 MAX MLF1 MRTFA MUTYH MYB MYH9 NCOR2 NFKB2 NOTCH2 NTRK3 PCM1 PDCD1LG2 PDE4DIP PDGFRA PIK3CB PRCC PRDM16 PTK6 PTPN13 PTPN6 PWWP2A RHOA RSPO2 RUNX1T1 SDHA SDHB SH2B3 SKI SMAD3 SOCS1 SPOP SRC STAT5B STAT6 SYK TFE3 TFEB TRIM24 TSHR VAV1 WAS XPC ZFHX3 ZMYM2

Column: mmc2.xlsx-cox_fin-Unnamed_0
Genes (9): BRAF CHIC2 HIP1 LIFR MAP3K1 MAX MLF1 PIK3CB SH2B3

Column: mmc3.xlsx-cor-id
Genes (392): AFF4 AKAP9 ANK1 APC ARAF ARHGAP35 ARHGEF10L ARID1B ASXL2 ATF1 ATIC ATM ATR ATRX BAP1 BARD1 BCL11B BCL2L12 BCL6 BCR BIRC6 BLM BRAF BRCA1 BRCA2 BRIP1 BUB1B CALR CBFA2T3 CBL CCDC6 CCNB1IP1 CCNC CCND2 CCR4 CCR7 CD209 CD274 CD28 CDC73 CDH1 CDH11 CDK12 CDK4 CDK6 CEP43 CHD4 CHEK2 CIC CIITA CLIP1 CLTC CNOT3 CNTRL COL1A1 COL3A1 CPEB3 CREB1 CRNKL1 CRTC1 CRTC3 CSF1R CSMD3 CTCF CTNND2 CUL3 CUX1 DCTN1 DDR2 DDX10 DDX3X DDX5 DDX6 DEK DGCR8 DICER1 DNM2 DNMT3A DROSHA EED EGFR EIF1AX EIF3E ELK4 ELL EML4 EP300 EPAS1 EPS15 ERC1 ERCC3 ERCC4 ERG ESR1 ETNK1 ETV6 EZH2 FANCA FANCC FANCD2 FANCF FANCG FAT4 FBXO11 FCGR2B FEN1 FES FGFR1 FH FIP1L1 FLNA FOXP1 FSTL3 FUBP1 GATA1 GATA3 GMPS GNAQ GOLGA5 GOPC GPC3 GPC5 HERPUD1 HEY1 HNF1A HNRNPA2B1 HOOK3 HOXA13 HOXA9 HOXC11 HOXD13 HRAS HSP90AA1 HSP90AB1 IDH2 IKBKB IKZF1 IKZF3 IL21R IL6ST IL7R IRF4 ISX ITK JAK1 JAK2 JAZF1 KAT6A KAT6B KAT7 KDM5A KDR KDSR KEAP1 KIAA1549 KIF5B KIT KLF4 KMT2A KMT2C KMT2D KNL1 KNSTRN KRAS KTN1 LARP4B LATS1 LCK LCP1 LEF1 LIFR LMNA LPP LRIG3 LSM14A LYL1 LYN LZTR1 MAF MAFB MALT1 MAML2 MAP2K1 MAP2K2 MAP2K4 MAPK1 MDM4 MED12 MEN1 MET MLH1 MLLT1 MLLT3 MLLT6 MN1 MPL MRTFA MSH2 MSH6 MSI2 MSN MTOR MUTYH MYB MYC MYCL MYCN MYD88 MYH9 MYO5A N4BP2 NAB2 NACA NBN NCOA1 NCOA2 NCOR1 NCOR2 NF1 NFATC2 NFIB NFKB2 NFKBIE NIN NONO NOTCH1 NOTCH2 NPM1 NRAS NRG1 NSD1 NSD2 NSD3 NT5C2 NTHL1 NTRK3 NUMA1 NUP214 NUP98 NUTM1 OMD PABPC1 PALB2 PATZ1 PAX5 PBRM1 PBX1 PCBP1 PCM1 PDGFB PDGFRA PHF6 PICALM PIK3CA PIK3R1 PLAG1 PLCG1 PMS1 PMS2 POLD1 POLE POLG POLQ POT1 POU2AF1 PPARG PPM1D PPP2R1A PPP6C PRCC PRDM1 PRF1 PRKACA PRKAR1A PRKD1 PRRX1 PSIP1 PTEN PTPN11 PTPN6 PTPRC PTPRK PWWP2A QKI RABEP1 RAD17 RAD21 RAD51B RALGDS RANBP2 RARA RB1 RBM10 RBM15 RECQL4 REL RFWD3 RHOA RHOH RMI2 RNF213 RNF43 RPL10 RPL22 RPL5 RSPO3 SDHA SDHB SDHD SET SETBP1 SETD1B SETD2 SETDB1 SF3B1 SFPQ SGK1 SH2B3 SH3GL1 SHTN1 SIRPA SIX1 SIX2 SLC34A2 SLC45A3 SMAD2 SMAD4 SMARCA4 SMARCB1 SMARCD1 SMARCE1 SMC1A SNX29 SOX21 SPECC1 SPEN SRC SRSF3 SS18 STAG1 STAG2 STAT5B STAT6 STIL STK11 STRN SUFU SUZ12 SYK TAL1 TBL1XR1 TCEA1 TCF12 TCF3 TCL1A TEC TET1 TET2 TFE3 TFEB TFPT TFRC THRAP3 TLX1 TMEM127 TMSB4X TNC TOP1 TPM3 TPR TRAF7 TRIM24 TRIM33 TRIP11 TRRAP TSC1 TSC2 UBR5 USP8 USP9X VTI1A WAS WDCP WNK2 WRN WWTR1 XPA XPO1 ZEB1 ZMYM2 ZMYM3 ZNF384

Column: mmc3.xlsx-cor-variable
Genes (401): ABI1 ABL1 ABL2 ACSL3 ACSL6 ACVR2A AFF1 AFF4 AKAP9 AKT1 AKT2 ALK AMER1 ANK1 APC APOBEC3B ARAF ARHGAP26 ARHGAP35 ARHGAP5 ARHGEF10L ARHGEF12 ARID1B ARID2 ARNT ASPSCR1 ASXL1 ASXL2 ATF1 ATIC ATM ATR ATRX AXIN1 AXIN2 B2M BAP1 BARD1 BAZ1A BCL10 BCL11A BCL11B BCL2 BCL2L12 BCL3 BCL6 BCL9 BCL9L BCLAF1 BCR BIRC3 BIRC6 BLM BMP5 BRAF BRCA1 BRCA2 BRD4 BRIP1 BTG1 BUB1B CACNA1D CALR CARD11 CBFA2T3 CBL CCDC6 CCNB1IP1 CCNC CCND2 CCND3 CCR4 CCR7 CD209 CD274 CD28 CD74 CD79A CDC73 CDH1 CDH10 CDH11 CDK12 CDK4 CDK6 CDKN1A CEP43 CEP89 CHCHD7 CHD2 CHD4 CHEK2 CIC CLIP1 CLTC CLTCL1 CNOT3 CNTNAP2 CNTRL COL1A1 COL2A1 COL3A1 CPEB3 CREB1 CREB3L2 CREBBP CRNKL1 CRTC1 CRTC3 CSF1R CSF3R CTCF CTNND2 CUL3 DAXX DCC DCTN1 DDIT3 DDR2 DDX10 DDX3X DDX6 DEK DGCR8 DICER1 DNM2 DNMT3A DROSHA ECT2L EED EGFR EIF1AX EIF3E ELF4 ELK4 ELL EP300 EPAS1 EPHA3 EPS15 ERC1 ERCC3 ERCC4 ERG ESR1 ETNK1 ETV6 EWSR1 EXT1 EZH2 FAM135B FANCA FANCC FANCD2 FANCF FANCG FAT4 FBXO11 FCGR2B FEN1 FES FEV FGFR1 FH FIP1L1 FLNA FOXO1 FOXP1 FUBP1 FUS GATA1 GATA2 GATA3 GMPS GNAQ GNAS GOLGA5 GOPC GPC5 HERPUD1 HEY1 HIF1A HLA-A HMGA2 HNRNPA2B1 HOOK3 HOXA11 HOXC11 HOXD13 HRAS HSP90AA1 HSP90AB1 IDH2 IKBKB IKZF1 IKZF3 IL21R IL6ST IL7R IRF4 ISX ITK JAK1 JAK2 JAZF1 KAT6A KAT6B KAT7 KDM5A KDR KDSR KEAP1 KIAA1549 KIF5B KIT KLF4 KMT2A KMT2C KMT2D KNL1 KNSTRN KRAS KTN1 LARP4B LASP1 LATS1 LCK LCP1 LEF1 LIFR LMNA LPP LRIG3 LSM14A LYL1 LYN LZTR1 MAFB MALT1 MAML2 MAP2K1 MAP2K2 MAP2K4 MAPK1 MDM4 MED12 MEN1 MET MLH1 MLLT10 MLLT3 MNX1 MPL MRTFA MSH2 MSH6 MSN MTOR MUTYH MYB MYC MYCL MYD88 MYH9 MYO5A N4BP2 NACA NBN NCKIPSD NCOA1 NCOA2 NCOR1 NCOR2 NF1 NFATC2 NFIB NFKB2 NFKBIE NIN NONO NOTCH1 NOTCH2 NPM1 NRAS NSD1 NSD2 NSD3 NT5C2 NTHL1 NTRK3 NUMA1 NUP214 NUP98 OMD PALB2 PATZ1 PBRM1 PBX1 PCBP1 PCM1 PDGFRA PHF6 PICALM PIK3CA PIK3R1 PML PMS1 PMS2 POLD1 POLE POLG POLQ POLR2A POT1 POU2AF1 PPM1D PPP2R1A PPP6C PRCC PRKACA PRKAR1A PRKD1 PRPF40B PRRX1 PSIP1 PTEN PTPN11 PTPN6 PWWP2A QKI RABEP1 RAC1 RAD17 RAD21 RAD51B RALGDS RANBP2 RAP1GDS1 RARA RB1 RBM10 RBM15 REL RFWD3 RHOA RMI2 RNF213 RPL22 RSPO3 SDHB SDHC SET SETD1B SETD2 SF3B1 SFPQ SGK1 SH2B3 SH3GL1 SHTN1 SIRPA SIX1 SIX2 SMAD2 SMAD4 SMARCB1 SMARCE1 SPEN SRSF2 SS18 STAG1 STAG2 STAT3 STAT6 STIL STK11 STRN SUZ12 TBL1XR1 TCEA1 TCF12 TCF3 TFE3 TFEB THRAP3 TMEM127 TMSB4X TOP1 TPR TRAF7 TRIM24 TRIM33 TRIP11 TRRAP TSC1 TSC2 UBR5 WAS WDCP WRN XPO1

Column: mmc4.xlsx-cor_fin-id
Genes (126): ANK1 APC ATRX BCR BRIP1 BUB1B CCR7 CD28 CDH1 CDH11 CDK12 CDK6 CHD4 CHEK2 CIITA CNTRL COL3A1 CREB1 DDR2 DDX10 DNMT3A EIF3E EP300 EPS15 ERG ETNK1 ETV6 FANCD2 FANCG FBXO11 FEN1 FES FUBP1 GATA1 GATA3 GMPS HSP90AB1 IDH2 IKZF3 IL21R IL6ST IL7R ITK KAT6A KAT6B KDM5A KEAP1 KMT2A KMT2C KMT2D KNL1 KNSTRN LARP4B LCK LEF1 MAFB MAP2K2 MDM4 MED12 MLH1 MSH2 MSI2 MYCL MYH9 N4BP2 NONO NPM1 NRAS NTHL1 NTRK3 PATZ1 PAX5 PBRM1 PDGFRA PHF6 PIK3CA PIK3R1 PLAG1 PLCG1 PMS1 POLD1 POLQ POT1 PPP2R1A PRF1 PRKAR1A PTPN11 PTPN6 RABEP1 RANBP2 RBM10 RBM15 RECQL4 REL RMI2 RPL22 SETD2 SETDB1 SFPQ SGK1 SIRPA SMAD2 SMAD4 SMARCA4 SMARCB1 SMC1A SPEN STAT6 STIL STK11 SYK TAL1 TCF12 TEC TFEB TFRC TNC TPR TRIM33 TRIP11 UBR5 VTI1A WAS WRN ZMYM2 ZMYM3

Column: mmc4.xlsx-cor_fin-variable
Genes (133): ABI1 ABL1 ABL2 ACSL6 AFF4 AKT1 ANK1 APC ARHGAP26 ARHGEF10L ARHGEF12 ARID1B ARID2 ARNT ASXL2 ATIC ATR ATRX BCL11A BCL11B BCL6 BCLAF1 BCR BIRC6 BLM BMP5 BRAF BRCA1 BRCA2 BRIP1 BUB1B CBFA2T3 CCNB1IP1 CCR7 CD28 CD74 CD79A CDH1 CDH11 CDK12 CDK4 CDK6 CHCHD7 CHD2 CHD4 CHEK2 CNOT3 CNTRL COL3A1 CREB1 CRNKL1 CTCF CUL3 DAXX DDR2 DDX10 DNM2 DROSHA EIF3E ELK4 EP300 EPS15 ETNK1 EWSR1 FANCD2 FANCG FBXO11 FEN1 FES FH FIP1L1 FLNA FOXO1 FUBP1 GATA1 GATA3 GMPS GOLGA5 GOPC HIF1A HOXC11 HSP90AB1 IDH2 IKBKB IKZF3 IL21R IL7R ITK KAT6A KAT7 KDM5A KEAP1 KIF5B KLF4 KNL1 KRAS LCK LCP1 LSM14A LYL1 MAFB MAP2K1 MAP2K2 MAP2K4 MDM4 MED12 MEN1 MLH1 MSH2 MYD88 N4BP2 NACA NCOR1 NONO NPM1 PATZ1 PBRM1 PCM1 PDGFRA PIK3CA PIK3R1 POLD1 POLQ PPP2R1A PRKACA RANBP2 RBM10 RSPO3 SETD2 SIRPA SMAD4 STAT6 WAS

Column: mmc5.xlsx-pvalue-Unnamed_0; mmc5.xlsx-pvalue-id
Genes (75): ADAM20 ADAMTS19 ADGRG4 ANAPC4 ASXL1 BPIFC BRCA2 BRWD1 BSN CEP290 CHL1 CWH43 DDX52 DHX35 DNAH11 DNMT3A DST ELF4 ELOVL5 EMSY EPG5 EXTL2 FAM221A FLT3 GATA2 GDI2 GOLM1 HPS3 IDH2 ITGA1 KCNT1 KIF15 KLHL7 KRAS LRFN3 LRMDA LRP2 LRRIQ3 METTL8 MPHOSPH9 NCAPH NCOA2 NF1 NLK NPM1 PARP14 PDK3 PIK3C3 PIK3CB PLSCR1 PNISR PTPDC1 PTPN11 RALGPS2 RANBP2 RASA1 RUNX1 SCAF8 SCFD1 SCLT1 SIPA1L3 SLC25A31 SLC43A1 SNX13 STRIP2 TP53 TTF2 TTN U2AF1 UHRF2 USP9X WIF1 ZFHX4 ZNF229 ZNF429
